Gene lists read by software from the paper's tables and supplementary files (Rummagene). Names were converted to human gene symbols, whatever the organism studied; row order is not kept.

Genes (27): ACTG1, ANAPC1, CAPG, CDC23, CDC5L, COG4, CSTF3, DENND3, DNAH10, DNAJC11, DOCK10, HECTD2, HFM1, INTS4, ITPR1, PAK5, PEX10, PGPEP1, POLE2, RALGAPB, RPS6KA5, STRIP2, TOE1, TRAPPC9, UBE3C, UTP15, UTP23
Column: 41467_2021_25308_MOESM4_ESM.xlsx-Eggnog_annotations-Unnamed_4
Caption: amplification (WGA). After thorough data curation (see ‘Methods’), we assembled two high-coverage genome sequences (1**2**)  Supplementary Data 2

Paper: PMC8371127
